Paper: PMC6544940
Gene lists read by software from the paper's tables and supplementary files (Rummagene). Names were converted to human gene symbols, whatever the organism studied; row order is not kept.

Column: 13287_2019_1243_MOESM1_ESM.xlsx-TableS1-Unnamed_2
Caption: A total of **1**  Table S1. The sequences of primers for RT-PCR. Table S2. Top 20 pathways of DHMRs in enhancer regions in HCC cells after MenSC coculture. Table S3. Top 20 pathways of DMRs in enhancer regions in HCC cells after MenSC coculture. (XLSX 76 kb)
Genes (6): DNMT3A TET1 DNMT3B TET3 DNMT1 TET2

Column: 13287_2019_Article_1243.nxml--Genes
Caption: clustering analysis of mRNA (Fig. 7a). A total of 266 genes were upregulated, and **1**  Drug resistance-related genes differentially expressed after MenSC coculture via epigenetic alterationsID4SQSTM1HMGA1GATA2PSAT1FASN
Genes (6): ID4 SQSTM1 PSAT1 HMGA1 FASN GATA2
